Paper: PMC3266982
Gene lists read by software from the paper's tables and supplementary files (Rummagene). Names were converted to human gene symbols, whatever the organism studied; row order is not kept.

Column: v1.xml-Table_4-Cytokine
Genes (13): CCL2, CCL5, CXCL10, CXCL9, IL10, IL13, IL15, IL17A, IL2, IL4, IL5, IL6, IL7
